Paper: PMC4748538
Source: Rummagene, which extracts columns of genes from supplementary tables. Genes are given as human symbols even where the study used another organism, and not in the table's order.

Column: 12864_2016_2423_MOESM13_ESM.docx-0-1Genes_in_dataset
Genes (17): DBI ACSS1 PDK4 TRIB3 INSIG1 NQO1 STAT5B CNTFR ACADVL F2RL1 SREBF1 STAT5A CPT1A CALB1 FASN SCP2 LPIN1

Column: 12864_2016_2423_MOESM5_ESM.xlsx-Additional_file_5a_LSO_d-14vs28-Additional_file_5a
Genes (162): HIVEP3 RND1 SLC6A4 RAB11FIP1 ARF4 AASS CSRNP1 SYNE4 MMD ATP2B2 ACSS1 DDIT3 CALB1 RAPGEF4 GSR CXXC5 MME DOCK8 CPT1A SLC39A11 HMGXB4 NREP CAPN6 GINS1 STEAP2 GNG2 ALAD HBEGF EIF4EBP2 ERO1B MID1 CCDC88C C3 TRIM46 CARHSP1 SHCBP1 CAMSAP3 KCNMA1 SPTLC3 MTHFD2 P2RY14 LPCAT4 ALG5 BDH1 SLC2A1 TST DBI STARD13 STAT5B ACE2 SCP2 ARG2 FCGRT PEX19 PIGZ CDO1 KLK7 CNTFR STAT5A ESRRB SNRPA1 SHF SLC38A7 ALDH1L2 EMP1 PDP2 MROH2B TYK2 LPAR6 NOC2L SCNN1A PCK2 DTX4 SREBF1 NEFH COQ2 BICDL1 ETFDH STEAP3 ATF5 TMEM50B LRP3 ITSN1 RAC2 PLLP C7 TIMP3 NQO1 NXPE2 NDRG4 PIK3CG FASN RASEF F2R BTBD3 TRIB3 RASD1 KRT24 GCHFR SNRNP25 CLDN7 ADD3 CPAP RNF145 FAM13A AGR2 ANGPTL4 TIPARP USP54 HERC6 MFSD2A KRT5 RPRD2 THADA SORT1 TRPM2 TBX3 KLF10 GPHN ADORA2B UBC ADCYAP1R1 UCP2 MUC20 ASNS FBP2 CYBRD1 SLC25A34 CYP2B6 RRAD SDS SERPING1 ITGAL ISG20 CHAC1 G0S2 PKP2 LMTK2 FAM234B ACADVL CRTAC1 LPIN1 SLC5A1 SH3BP5 UBD CDH16 SLC35D2 F2RL1 NXPE4 ZNF185 SLC30A1 RNASE1 TC2N LIG3 MT-ND6 BACH1 KLF11 INSIG1 SLC25A20 HSDL2 FBXW4 PDK4

Column: 12864_2016_2423_MOESM5_ESM.xlsx-Additional_file_5b_LSO_d-14vs7-Additional_file_5b; 12864_2016_2423_MOESM5_ESM.xlsx-Additional_file_5b_LSO_d-14vs7-Unnamed_7
Genes (446): CFI GART HBEGF ITGAL SERP1 MLXIPL USO1 H2BC21 ACP5 IFI44L CISD2 EIF4G1 UTP14A FLT3LG RELCH KCTD12 RASAL1 C3 SAP18 UNKL NAV3 HNRNPAB FNDC3A SDC4 FAM184B FBP2 TSPAN13 YWHAZ GMPPB SELPLG KRT19 SLC25A28 VPS36 SLC45A3 HIBADH HIRIP3 SEMA4B CDK2AP1 SELENOM SLC37A1 GAB1 LACC1 COPG1 SLC30A5 SRM CD74 SELENOS ENTPD4 DHFR NEDD4L SPN ADORA2B LRRN2 SEMA3A PAIP2B RAB17 SLC35A2 SYNPO OXA1L GASK1B NSA2 KHNYN BMAL1 POLR3D BEND5 GNL3 PANX2 MTMR14 ZER1 IL10RB PLEKHA7 ORMDL3 SLC35C1 TMOD4 SLC30A1 SLC7A8 ST7 CYBRD1 CCT8 ATXN3 DHRS1 TDG SLA PHYHD1 GKAP1 GNE VMA22 ABCA6 RAC2 CIDEB EIF3D MAFF PGM3 NOP53 EIF2AK3 LSP1 FOS LOXL4 EMP1 FKBP14 CEP164 MERTK ARL1 AMACR CX3CR1 IRF8 DNAJC25 CASZ1 YPEL3 SREBF1 ASB11 SEC24D GFPT1 SAR1A TCF7L2 UBALD2 TMEM156 TECTB FAHD1 WDFY4 PRR15L COG5 ACAP1 RGS19 COG3 CMTM8 GOLM2 CD27 TOP2A BICDL2 STING1 BTC PPL HMOX1 GALE ARHGAP10 ULK1 GPNMB SMYD2 RHBDD1 ELF3 API5 COQ2 GABARAPL1 KNOP1 PARP3 BHLHA15 SHROOM1 PLCD3 YBX3 SEH1L MYO5C SLC38A7 SPI1 RASSF3 MLLT11 DNASE2 MYH14 MRS2 HYOU1 MRPL15 ITM2C TSLIG3A EPHX2 YKT6 KCNJ8 NBEA SPNS1 PFKM MANSC4 RINT1 LTF ZNF385A ITGB2 SH3D19 CD48 BNIPL PDHB SPHK1 ESRP2 UBE2J1 THAP9 MGAT2 LIPA GIMAP4 ITGB6 DHX58 FRMPD3 TAP2 RNF157 BTBD2 MYO1F ICAM1 FARSA RASGEF1A MST1R SRGN CHI3L1 SOD2 ATP13A3 SLC38A3 SFXN2 TAP1 LY75 SLC31A1 OVOL2 PRSS23 PSMB8 DHX33 FABP5 DIO2 SHCBP1 KLHL22 LMAN1 ALOX15 CTSS CSF1R DHRS3 SCIN DMGDH AOX1 IGSF9B ARID5B SLC8B1 RGS1 INSIG1 AGR2 ZNF667 RAB24 ZNF750 SMTNL2 SRPRB DNAJB9 MAGED1 PPP1R26 CRTAC1 MBP VPS53 RBM15 SEC22B HSD17B11 ZNF770 TMEM39A CNPY3 RND1 C16orf54 NES MRTO4 PDE12 TMEM165 EIF3E PABPC4 KDR LAPTM5 IMPDH2 SEC13 SH2D3A CDO1 CSTF2T MYO18A PIK3CD KDELR2 RORC PTAFR NDUFS1 SLC67A1 CCDC88C SLC35E1 GPAM UBE2N SLC39A14 PICK1 CTSH BLVRA PRRC1 ABCE1 ARHGAP45 ADA2 IRF1 APCDD1 ADAMTS3 LYZ CTTNBP2 TRIO FHOD1 SRP54 PPIC GRB7 KRT15 MOCOS HLA-DMB IFI30 TMED2 RP2 ATP2B2 SAT1 IER3IP1 MYBPC1 FOXP4 DENND1C TFG PDGFD CXCR6 FGR DENND4A HCK TATDN1 FAAP100 HDLBP PCDH12 PDE4DIP CALCOCO1 PSTPIP2 PRRG2 SLC39A10 OGFR HSPH1 ARF5 GTF3C1 SLC25A17 CDR2 SLC25A6 CMYA5 GSS LRRC59 MICAL1 GOLT1B FOCAD SFT2D2 LTA4H PEX19 TM9SF3 FCHO2 TYROBP BICDL1 LRP3 ETFDH UBE2L6 GINS1 GPHN B3GLCT NFKB2 SPG21 FZD5 TGOLN2 CBR4 C1QA ERLEC1 CALB1 RANBP6 FXN MAML3 FZD1 GOSR2 PXDC1 ZNF469 APBB1IP GNPNAT1 NEDD9 TUBG1 PIK3IP1 TRPM2 MAP3K3 STK24 SRP72 CMAS ARF4 SYNE4 ZYX MLEC UBA5 ADAMTS9 GSDMD SERPING1 SEC23B NHSL3 EPRS1 BMP1 FABP4 SLC44A3 HSPA8 AMIGO3 EVI2B SDS KDELR3 DDR1 NXPE3 IGLL1 TCIRG1 SNRPA1 PPDPF ALDH18A1 SPRY4 TNIP1 LNP1 PROM2 USPL1 TRPV2 HGH1 AIMP1 ACAD10 EIF2S3 TMC6 TNPO1 UBD ATP1A1 CXCL16 SESTD1 CNTROB RAB1A CORO1A ENPP5 ERBB3 SLC39A7 RNFT1 NOS1AP C2 SMPD2 GALK2 CFB PLPP5 FGFR4 PTK2B RHBDL2 RGS5 PABPC1 STT3A FITM2 SLC38A10 SLC33A1 CLTC FMNL1 KANSL2 NELL2 CDH16 ENTPD5 WNK4 SLC46A3 EIF4B LY9 TSPAN12 ALG5 PLTP COQ8A CARHSP1 RAB7B

Column: 12864_2016_2423_MOESM5_ESM.xlsx-Additional_file_5c_LSO7vs28-Additional_file_5c
Genes (417): ART3 GIPC2 CLINT1 SLC25A34 GGCX RASSF4 CPT1A H1-0 TMEM165 IGLL1 SH3BGRL2 FGL1 GSTP1 SPRY4 PCYOX1 DDIT3 TOR1AIP2 ECI2 PLTP ACAT1 NEBL CYP2B6 WWC2 MCCC2 MYH14 SESN2 ABHD4 ATP8B4 RGS5 KIF21B CXCL16 TXNIP SERPINA5 LAD1 HMGXB4 ADSS1 CSRNP1 ATP13A4 LOXL4 FAM234B PIK3CG LGALS1 HOOK1 ZNF469 FCAMR MTHFD1L IFI44L HLF NUP50 BTG1 CD44 PRSS23 PLXDC2 PLCD3 DMGDH EGR1 OAT RNASE1 ALDH1L2 BEST3 EPDR1 SLC37A3 PDK4 SPTLC3 LYSMD3 GPAM OXSM SLC16A1 GALNT6 ACE2 SLC22A16 GSTM3 GALNT5 OCIAD2 CTSF POLR1G LRRN2 VPS53 LPAR1 EHBP1 TMEM171 SOCS7 ALKBH2 PAM ZNF397 RUSC2 BTBD3 KRT18 DNAH11 KCNB1 LPL USP54 SERPINA1 SLC41A1 PTPRU ASNS NXPE4 AMOT CCNYL1 FLVCR1 DCXR FAM114A1 APOE F2RL1 KRT17 IGF2 NOP53 ITGA3 TMEM220 LTF SETD1B ESRP2 IGSF9B EVA1C SLC5A1 HTATIP2 SLC39A8 KRT8 RASEF SAR1A SMTNL2 GLI3 PSD4 IFI30 FOLR2 SLC60A1 OSGIN2 DLGAP4 ASPA SLC31A2 GCNT4 ANGPTL4 SH3BP5 PEG3 MT-ATP8 PPP1R2 SLC35E1 PPP1R26 IQGAP2 MANSC4 HHIPL2 TNFAIP8 SEC24D ARID2 C15orf62 ELOA DERL3 PRRC1 C8G HMOX1 KLF11 CSTF2T ELMOD3 PPT2 RFWD3 BHLHA15 SRGAP1 STAT5A IGSF5 PDP2 NOTO POLR3D HSPH1 SDC4 TOB2 ENTPD4 CPXM1 SPTSSA SMC1A GNA12 HSPB8 IL17RE GRAMD2A KANSL2 LMTK2 MSR1 CLSTN3 KRT5 NXPE2 ABCG2 SHB REX1BD LRRC2 OSBPL5 ARRDC2 DNAJB9 TINF2 KRT19 PCK2 MT-ND4L TGOLN2 TENT5C DNTTIP1 TANGO2 HAPLN3 SLC8B1 ATF5 HEPACAM2 MIA SLC30A4 SEC22B TDG FAM135A TRIM46 NAV3 TMEM132E FBP2 GNG2 DENND4A CDK12 ITSN1 IFI44 PKIB HR KCNK6 NDRG4 LPCAT4 FNDC3A MT-ND4 VAMP1 FBXL20 ARG2 PDCD10 SMPD2 FZD5 KLF10 SLC35D2 FGFR2 FGFR1OP2 STARD13 PPARA HMGB2 ACP5 P2RX4 THRB PIGZ PANX2 AMD1 SERPINB2 PSME3 LRRC8E WSB1 RUNDC1 LY6E TOM1L1 MICAL1 YWHAZ TTR CROT ADD3 ZNRF2 SEMA3F OCRL PPM1K ASB11 STARD8 SLC39A9 UCP2 TMEM50B ZNF207 LRRC59 TGFBR1 ADCY7 THAP9 STEAP3 SLC5A5 PRRG2 EDN1 PDPK1 TC2N PDCL CYP27A1 TECTB PRR16 C7 ELL3 MGLL TOB1 ZNF185 HEATR5A ARF5 TST MID1 SLC16A11 GCHFR ACKR1 ENC1 ATOSB DNASE2 CLDN8 MAML3 MT-CYB ALDH1A3 ETNK1 BACH1 IGFBP2 HIVEP3 GADD45B SEMA4C HERC6 STMN1 RDH10 RGS2 CLDN1 LONP2 SYNC NIF3L1 SLC36A1 NRGN SLITRK2 BLTP2 RORC TFAP4 STAT5B LRP12 F2R ZMYND15 FRMPD3 SYTL1 LYRM4 LONP1 SFT2D2 MALL ZNF385A GNE HSPB2 RAB7B LIG3 TMOD4 CPAP METRNL RELN CYTIP NR3C2 ZNF428 TIPARP CHAC1 SCGB2A2 BCAS4 BDH1 SLC25A44 NEFH SLC35C1 DIO2 CMYA5 IFI6 FCGRT CPPED1 ZNF512B TBC1D1 ARID5B SLC2A1 SERAC1 ALOX15 TNPO1 PATJ SPHK1 CISH HSD17B11 TMEM64 JUP MDN1 FCHSD2 GTPBP2 MT-ND5 TRAF3IP2 RPRD2 NANP PPP1R13L WNK1 SCN5A ITM2C EZH2 TRIB3 CAPN14 SLC34A2 RAPGEF5 GOLGA3 PCSK6 RAB17 MTURN ZNF770 NBEA SEMA4A PEX2 SORT1 WLS FOLR1 BCL6 PRPF40B SLC39A14 MIEF1 YIPF6 XAF1 CDC25A CREB3L1 UBE2J1 CLIC1 DLG1 SH2D3A BTN1A1 CTSC VEGFA LGALS3 TCEA2 CNTFR EIF4G1 FBXL14 FGR USPL1 SHF ARMH4 FAM120A CHRD SAT1 RAB32 TENT5A

Column: 12864_2016_2423_MOESM5_ESM.xlsx-Add_fille_5d_Comp_up-reg_genes-Unnamed_1
Genes (29): CPT1A TC2N SORT1 UCP2 KLF10 GNG2 ANGPTL4 DDIT3 PIGZ CYP2B6 ASNS ALDH1L2 SHF RNASE1 TRIB3 ACE2 TMEM50B NEFH PCK2 CHAC1 FCGRT KLF11 SLC25A34 PIK3CG TST CNTFR KRT5 PDK4 ATF5

Column: 12864_2016_2423_MOESM5_ESM.xlsx-Add_fille_5d_Comp_up-reg_genes-Unnamed_2
Genes (13): COQ2 CCDC88C ETFDH SHCBP1 ARF4 AGR2 HBEGF ALG5 GINS1 SNRPA1 CALB1 PEX19 ATP2B2

Column: 12864_2016_2423_MOESM5_ESM.xlsx-Add_fille_5d_Comp_up-reg_genes-Unnamed_3
Genes (29): MME UBC ALAD DOCK8 SLC25A20 FAM13A MMD MTHFD2 TBX3 ACADVL NOC2L SCP2 SLC39A11 KCNMA1 G0S2 KLK7 GSR KRT24 ERO1B SLC6A4 LPAR6 RAPGEF4 NQO1 MUC20 SNRNP25 NREP CXXC5 P2RY14 HSDL2

Column: 12864_2016_2423_MOESM5_ESM.xlsx-Add_fille_5d_Comp_up-reg_genes-Unnamed_4
Genes (199): HIRIP3 ARL1 GALE ALOX15 MRPL15 NELL2 TCIRG1 SMYD2 GPAM FZD5 TSPAN12 CDK2AP1 FARSA GART SFXN2 VPS36 MRS2 VMA22 SRP72 GNE KNOP1 SFT2D2 DNAJB9 SERP1 SAP18 GASK1B MGAT2 HGH1 BTC GOLT1B RINT1 SLC33A1 GALK2 SEH1L SLC39A14 KANSL2 TMOD4 ACAD10 KDELR3 KDR TGOLN2 SLC35A2 PGM3 NDUFS1 TRIO FABP4 GNPNAT1 HNRNPAB UBE2J1 SELENOS SAR1A EIF2AK3 PFKM TFG SLC31A1 TM9SF3 PDE4DIP DENND4A SLC35C1 CSTF2T EIF4G1 CDR2 TSPAN13 MLLT11 SLC38A3 CISD2 CIDEB STT3A SEC22B SELENOM ENTPD5 NES PCDH12 COG3 USPL1 FXN ZNF469 ZNF667 FITM2 ZNF750 BMP1 HIBADH PAIP2B MYBPC1 USO1 ORMDL3 CNPY3 COPG1 ST7 FAM184B BEND5 TECTB MST1R ABCE1 SRPRB TMEM165 PDE12 TUBG1 GOLM2 SLC38A10 API5 SPRY4 NBEA COG5 ATP13A3 DHX33 KCTD12 DIO2 HDLBP DHFR BNIPL SLC44A3 TMEM39A EPRS1 PLPP5 PDGFD MAGED1 SLC39A7 SLC30A5 MANSC4 ZNF770 SLC35E1 DHRS1 MRTO4 TNPO1 RGS5 PPIC UBA5 CMAS ERLEC1 RP2 YKT6 RBM15 GMPPB RHBDL2 SRP54 ATP1A1 BHLHA15 PRRG2 SLC25A17 TMED2 IMPDH2 ADAMTS9 KCNJ8 RELCH RNFT1 CLTC CMYA5 HSPA8 ALDH18A1 NAV3 YWHAZ MAML3 KDELR2 RAB1A MYO5C GFPT1 ADAMTS3 LRRC59 FGR TCF7L2 CCT8 UBE2N FOCAD CBR4 SEC23B LNP1 GOSR2 POLR3D HSPH1 MLEC SEC24D RASSF3 SRM VPS53 AMACR IER3IP1 SLC39A10 DNAJC25 FNDC3A FABP5 GNL3 TSLIG3A IGSF9B PRRC1 H2BC21 ENTPD4 TDG PDHB FKBP14 PICK1 SEMA3A FRMPD3 THAP9 FAHD1 LMAN1 HYOU1 AMIGO3 SEC13

Column: 12864_2016_2423_MOESM5_ESM.xlsx-Add_fille_5d_Comp_up-reg_genes-Unnamed_5
Genes (151): REX1BD ACAT1 TANGO2 SERPINA1 KCNB1 ENC1 C8G SLITRK2 CHRD WSB1 BTG1 GSTP1 SERPINA5 CD44 ABHD4 P2RX4 FGFR2 RAB32 ECI2 ITM2C LRRC2 TXNIP GTPBP2 RGS2 ACKR1 RAB17 CYP27A1 PPP1R26 CLSTN3 POLR1G MTHFD1L PLXDC2 TMEM220 PPP1R13L APOE KRT19 XAF1 LYRM4 ARMH4 LOXL4 SRGAP1 SMTNL2 NRGN HSPB8 IGLL1 FCAMR ARF5 PTPRU WLS TFAP4 DLGAP4 SMPD2 ADCY7 HR SYTL1 CTSC TBC1D1 PLTP IL17RE PRPF40B NOP53 PKIB ELL3 SH2D3A IGF2 SYNC LAD1 PAM IFI6 JUP DERL3 ZNF397 LRRN2 IFI44 MYH14 HMOX1 DNTTIP1 ACP5 LGALS3 ZMYND15 DMGDH OXSM KIF21B SLC8B1 CLDN1 EDN1 HSD17B11 ARID5B LGALS1 MALL CROT IFI30 MICAL1 CXCL16 ITGA3 SESN2 DNASE2 CTSF SCGB2A2 CLIC1 SHB HTATIP2 TNFAIP8 MIA ALKBH2 STMN1 LTF PANX2 METRNL CPPED1 SLC37A3 IFI44L TTR MGLL SDC4 EVA1C HSPB2 HMGB2 LONP2 SEMA4C FOLR2 KRT18 LRRC8E SLC16A11 LY6E GALNT6 RORC KRT17 ARRDC2 EGR1 ZNF428 PRSS23 BCAS4 PLCD3 ALDH1A3 OCIAD2 ZNF385A ASB11 HEPACAM2 SPHK1 TRAF3IP2 CPXM1 OSBPL5 SAT1 LONP1 KRT8 IGFBP2 FGL1 TCEA2 RAB7B ESRP2

Column: 12864_2016_2423_MOESM5_ESM.xlsx-Add_f_4e_Comp_down-reg_genes-Additional_file_4e
Genes (23): TRPM2 EMP1 SERPING1 RND1 SDS C3 INSIG1 SLC30A1 SREBF1 CYBRD1 CARHSP1 GPHN LRP3 CDH16 ITGAL CRTAC1 ADORA2B CDO1 SLC38A7 UBD SYNE4 RAC2 BICDL1

Column: 12864_2016_2423_MOESM5_ESM.xlsx-Add_f_4e_Comp_down-reg_genes-Unnamed_1
Genes (39): TIPARP NDRG4 LMTK2 LPCAT4 HMGXB4 RPRD2 HIVEP3 CSRNP1 FAM234B CPAP LIG3 SPTLC3 F2RL1 ITSN1 SH3BP5 ZNF185 BTBD3 RASEF STAT5B MID1 ARG2 PDP2 SLC35D2 SLC2A1 USP54 NXPE4 NXPE2 STAT5A STARD13 HERC6 F2R C7 ADD3 BACH1 STEAP3 SLC5A1 GCHFR BDH1 TRIM46

Column: 12864_2016_2423_MOESM5_ESM.xlsx-Add_f_4e_Comp_down-reg_genes-Unnamed_2
Genes (28): DTX4 TYK2 MROH2B DBI STEAP2 RAB11FIP1 SCNN1A ADCYAP1R1 MT-ND6 ESRRB RRAD TIMP3 MFSD2A AASS FASN RNF145 FBXW4 PKP2 PLLP ISG20 LPIN1 CAPN6 EIF4EBP2 RASD1 ACSS1 CLDN7 CAMSAP3 THADA

Column: 12864_2016_2423_MOESM5_ESM.xlsx-Add_f_4e_Comp_down-reg_genes-Unnamed_3
Genes (210): YPEL3 IFI44L DNASE2 SLC7A8 ZNF385A C16orf54 RAB7B OXA1L CALCOCO1 ARHGAP10 PRSS23 BMAL1 ERBB3 PLCD3 LY9 NFKB2 GRB7 RASGEF1A GSS EPHX2 ENPP5 PIK3IP1 LYZ LRRN2 PSMB8 IRF8 CSF1R NOP53 SMTNL2 CXCR6 ITM2C IFI30 TNIP1 RHBDD1 MICAL1 EIF4B FOXP4 UNKL SCIN SOD2 SRGN C2 PABPC1 IL10RB COQ8A HLA-DMB SDC4 AOX1 FLT3LG ELF3 APBB1IP LTF MYO1F PANX2 WDFY4 SPNS1 KRT19 LY75 CTSH LACC1 PLTP SLC46A3 ARHGAP45 CEP164 SLC25A6 EIF2S3 SYNPO TAP1 GABARAPL1 ZYX BICDL2 TAP2 SLA PIK3CD CNTROB C1QA ITGB6 PXDC1 RNF157 ACP5 SLC67A1 ADA2 FHOD1 SPHK1 ABCA6 CASZ1 EVI2B TMC6 PLEKHA7 CTSS LSP1 SMPD2 PPDPF KRT15 ARID5B SAT1 HSD17B11 SH2D3A GIMAP4 ZER1 FAAP100 PSTPIP2 GAB1 PHYHD1 TRPV2 MBP PPL SPI1 MOCOS SPN LTA4H BTBD2 AIMP1 IRF1 B3GLCT ESRP2 NEDD9 TMEM156 SHROOM1 CFI DMGDH SLC37A1 EIF3E ACAP1 YBX3 UTP14A OGFR PTK2B DDR1 OVOL2 TOP2A CXCL16 PABPC4 NEDD4L PROM2 ITGB2 UBALD2 FZD1 PRR15L NXPE3 RAB24 MAFF ULK1 RASAL1 SLC8B1 UBE2L6 FOS SPG21 KHNYN STING1 SLC25A28 TYROBP NHSL3 KLHL22 ASB11 PARP3 FCHO2 PPP1R26 SH3D19 MERTK DHX58 STK24 TATDN1 GTF3C1 ATXN3 GPNMB CTTNBP2 RORC LIPA HMOX1 ARF5 MYH14 NOS1AP RGS19 RANBP6 DHRS3 EIF3D RGS1 SESTD1 LAPTM5 APCDD1 GKAP1 GSDMD MTMR14 MYO18A ICAM1 IGLL1 CD27 CORO1A HCK FMNL1 CFB SLC45A3 BLVRA CD74 CHI3L1 NSA2 MAP3K3 WNK4 CD48 RAB17 CX3CR1 SEMA4B PTAFR SELPLG MLXIPL LOXL4 DENND1C FGFR4 CMTM8

Column: 12864_2016_2423_MOESM5_ESM.xlsx-Add_f_4e_Comp_down-reg_genes-Unnamed_4
Genes (197): BTN1A1 YWHAZ BHLHA15 CCNYL1 SLC16A1 ADSS1 FRMPD3 CLINT1 PPP1R2 ARID2 TGFBR1 THAP9 AMOT MT-ND4 AMD1 MT-CYB GNA12 SLC39A8 SERAC1 PPM1K SLC30A4 ELMOD3 PDCD10 SLC35C1 DNAJB9 HLF PPT2 HAPLN3 TNPO1 RUNDC1 ART3 FNDC3A THRB SEC22B TOB2 SLC39A9 SEMA4A TOB1 PEX2 LRRC59 EPDR1 C15orf62 TMEM165 MAML3 SLC22A16 SLC35E1 CDC25A UBE2J1 NIF3L1 FOLR1 IGSF9B SLC36A1 OAT FGR PDPK1 FGFR1OP2 NBEA CDK12 WNK1 TINF2 NR3C2 PPARA GOLGA3 BLTP2 NANP TDG VPS53 TOM1L1 CMYA5 GALNT5 PCSK6 RELN VAMP1 TOR1AIP2 FBXL20 GSTM3 GGCX PATJ NAV3 ETNK1 ATP8B4 SETD1B ASPA MANSC4 RUSC2 SERPINB2 PSME3 TMOD4 H1-0 GCNT4 SEMA3F SLC39A14 MT-ND5 CISH TECTB EZH2 PRR16 SPTSSA FAM135A TMEM171 CYTIP TENT5C LPAR1 ATP13A4 PCYOX1 ZNRF2 EIF4G1 TMEM64 PRRG2 LRP12 MTURN RGS5 TENT5A SLC5A5 GLI3 PRRC1 FBXL14 SLC60A1 GADD45B ZNF770 WWC2 TMEM132E HHIPL2 DCXR SLC31A2 DIO2 SAR1A HSPH1 DNAH11 ELOA DENND4A MCCC2 RAPGEF5 BCL6 NUP50 SH3BGRL2 GNE ENTPD4 CSTF2T DLG1 IGSF5 CLDN8 PDCL IQGAP2 RDH10 SLC25A44 KANSL2 ALOX15 KCNK6 NEBL FCHSD2 HEATR5A LYSMD3 SPRY4 SMC1A ABCG2 MDN1 ATOSB GRAMD2A MSR1 STARD8 VEGFA PEG3 SOCS7 SCN5A EHBP1 LPL TGOLN2 GPAM NOTO OCRL ZNF469 FAM114A1 FLVCR1 CREB3L1 GIPC2 SLC41A1 RASSF4 CAPN14 MT-ND4L RFWD3 MIEF1 HOOK1 SLC34A2 POLR3D USPL1 BEST3 SFT2D2 PSD4 MT-ATP8 ZNF207 FZD5 FAM120A OSGIN2 ZNF512B YIPF6 SEC24D

Column: 12864_2016_2423_MOESM6_ESM.xlsx-Additional_file_6a_SFO_d14vsd28-Additional_file_6a
Genes (94): CTSL AGFG2 FBXO32 ASAP3 TMED3 STAT5A ATOX1 RELN USP2 KRTCAP2 LPCAT4 SORT1 TMEM79 SERPINB6 ACSL3 ACE2 ALAD ERO1B ACADS MT-ND5 PPM1K TRAM1 SREBF1 TSPAN13 ACADVL SYTL1 HSDL2 KRT24 FASN RNASE1 IGFBP2 TST AGR2 RYR3 LBP RASD1 ARVCF NLRC5 ALG5 NXPE4 FBP2 KLF11 TC2N KRT8 NDRG2 CNPY2 CD63 HPGD VAV3 NR1D2 IER3IP1 TXN UCP2 ADD3 TYK2 LTF OLR1 TMEM50B RAPGEFL1 RPA3 ARF4 SLC25A20 MUC20 EIF4EBP2 ECHS1 FCGRT CENPO ALDH1L2 EHBP1 SHF RCN1 FADS2 IFI30 TMEM258 CGNL1 DPP10 BTBD19 DHRS7 MROH2B MT-ND4L TNC PDK4 CLEC3B AQP3 HTATIP2 DYRK2 TIPARP QSOX1 SCP2 COQ2 ANGPTL4 ETFDH ABHD3 STAT5B

Column: 12864_2016_2423_MOESM6_ESM.xlsx-Additional_file_6b_SFO_d7vsd28-Additional_file_6b
Genes (134): ANGPTL4 STAT5B BCL6 AGR2 RARRES1 MT-ND4L MT-ND5 TM7SF2 GOT2 SLC39A11 TXN TMEM164 SERPINF1 FOLR1 SECTM1 CTSC ACADS HHIPL2 P2RX4 MT-CYB RCN1 FBP2 UCHL1 ISG15 APOE ALAD SORT1 LGR4 DDAH1 CD38 HTATIP2 SLC17A9 GALT KCNK5 MFAP5 LBP STARD13 SNTB1 CCDC80 SHF IFI30 SYTL1 FKBP2 MSR1 RPA3 TIPARP UCP2 BTBD3 ACADVL TMEM50B NSDHL NDRG2 UQCRQ RNASE1 FGD3 MYBPC1 PPM1K HAPLN3 KLF11 C7 NXPE4 STAT5A TTR DUSP1 ACP5 PLXDC1 PCTP OSBPL1A RET CDK10 MMP19 SLC7A1 MUC20 LTF HMOX1 TMOD4 ESRP2 PSMD7 CD68 TMEM102 FCGRT IL17RB TBXAS1 TECTB RASD1 CTSZ PHRF1 DPP10 GPT PDK4 OLFML3 PI16 SLC25A20 MX1 TST TMEM79 HERC6 CD44 NAGA CCDC167 NET1 ERO1B FGF7 STATH KRT8 SLC2A1 IDH2 ETFDH SERPINB6 RUSC2 GGT5 RYR3 ARF4 SCIN PAFAH2 HMCN1 RAB15 C15orf62 KCTD12 FRMPD3 PCYOX1L MOB3B IQGAP2 TOR1AIP1 GSTP1 ATOX1 ECE2 IGFBP2 COL1A2 SNX10 PCCB CPT1A VAV3 MT-ND4

Column: 12864_2016_2423_MOESM6_ESM.xlsx-Add_file_6c_Comp_up-reg_genes-Additional_file_6c
Genes (34): MUC20 KRT8 PDK4 ATOX1 RPA3 ACADVL TMEM50B ANGPTL4 LTF SLC25A20 SHF FBP2 TST NDRG2 LBP HTATIP2 UCP2 IGFBP2 ERO1B SYTL1 IFI30 ETFDH SERPINB6 FCGRT ARF4 KLF11 SORT1 RNASE1 ACADS TXN ALAD AGR2 TMEM79 RCN1

Column: 12864_2016_2423_MOESM6_ESM.xlsx-Add_file_6c_Comp_up-reg_genes-Unnamed_1
Genes (28): CENPO HSDL2 TNC DHRS7 KRTCAP2 ACE2 ECHS1 ALDH1L2 COQ2 BTBD19 AQP3 ABHD3 TRAM1 KRT24 CD63 TMEM258 TSPAN13 HPGD ALG5 SCP2 TMED3 CLEC3B OLR1 CNPY2 CTSL QSOX1 IER3IP1 TC2N

Column: 12864_2016_2423_MOESM6_ESM.xlsx-Add_file_6c_Comp_up-reg_genes-Unnamed_2
Genes (52): SLC39A11 GSTP1 CCDC167 HMCN1 TM7SF2 CTSC HMOX1 GOT2 RAB15 ESRP2 PCCB FKBP2 TMEM102 ECE2 COL1A2 CPT1A OLFML3 NSDHL CDK10 TTR P2RX4 GALT PAFAH2 PSMD7 MFAP5 PLXDC1 SLC17A9 MOB3B RARRES1 CD68 CTSZ MMP19 SCIN CD38 FGF7 SNX10 PCTP SERPINF1 IL17RB GPT UCHL1 TBXAS1 APOE CCDC80 ACP5 SECTM1 IDH2 UQCRQ PCYOX1L PI16 NAGA CD44

Column: 12864_2016_2423_MOESM6_ESM.xlsx-Add_file_6d_Comp_down-reg_gene-Additional_file_6d
Genes (11): DPP10 TIPARP NXPE4 VAV3 STAT5A MT-ND4L STAT5B RYR3 RASD1 MT-ND5 PPM1K

Column: 12864_2016_2423_MOESM6_ESM.xlsx-Add_file_6d_Comp_down-reg_gene-Unnamed_1
Genes (21): ACSL3 RELN EIF4EBP2 NR1D2 AGFG2 LPCAT4 RAPGEFL1 USP2 MROH2B DYRK2 ARVCF FASN EHBP1 FBXO32 TYK2 ASAP3 NLRC5 FADS2 ADD3 CGNL1 SREBF1

Column: 12864_2016_2423_MOESM6_ESM.xlsx-Add_file_6d_Comp_down-reg_gene-Unnamed_2
Genes (37): LGR4 MT-ND4 TECTB FGD3 RET SLC2A1 DDAH1 GGT5 BCL6 RUSC2 DUSP1 ISG15 STATH HERC6 MSR1 C15orf62 NET1 PHRF1 TMOD4 MT-CYB FRMPD3 IQGAP2 HHIPL2 BTBD3 MYBPC1 OSBPL1A C7 KCNK5 TOR1AIP1 HAPLN3 FOLR1 STARD13 KCTD12 MX1 SNTB1 SLC7A1 TMEM164

Column: 12864_2016_2423_MOESM17_ESM.docx-0-Genes_in_dataset
Genes (46): F2R TIMP3 ARF4 PIK3CG CSRNP1 ATP2B2 ANGPTL4 ASNS GNG2 BACH1 SREBF1 NQO1 UBD PKP2 GINS1 G0S2 ITSN1 TRPM2 RAC2 RAPGEF4 MME KCNMA1 RASD1 NOC2L SORT1 F2RL1 CAPN6 RRAD DDIT3 STEAP3 TBX3 ARG2 ATF5 GSR CALB1 STAT5A FASN STAT5B CPAP HBEGF ADORA2B UCP2 CLDN7 SLC2A1 TRIB3 RNASE1

Column: 12864_2016_2423_MOESM14_ESM.docx-0-ID; 12864_2016_2423_MOESM14_ESM.docx-0-1Genes_in_dataset
Genes (13): SREBF1 ACADVL FASN STAT5A ACSS1 CALB1 SCP2 INSIG1 CNTFR F2RL1 STAT5B TRIB3 PDK4

Column: 12864_2016_2423_MOESM2_ESM.docx-0-Target_gene
Genes (13): GAPDH TC2N RASD1 CSN2 RPS9 FBP2 RPS15 MROH2B UXT SREBF1 ACE2 FASN UCP2

Column: 12864_2016_Article_2423.nxml--Gene_symbol
Caption: DE expressed gene were selected and quantified by qPCR. Results are shown in Table **6**  Results of qPCR validation of RNA-sequencing dataFold changeD-14 vs D7Linseed oil treatmentCSN2ACE2FASNFBP2MROH2BRASD1SREBF1TC2NTIEG2UCP2Safflower oil treatment
Genes (19): SCD CSN1S1 MT-CO3 MT-ND4 MT-CO1 MFGE8 MT-CYB RPLP1 MT-ATP6 CSN2 RNASE1 MT-ND3 SPP1 EEF1A1 CSN3 MT-ATP8 LALBA MT-ND1 FABP3

Column: 12864_2016_Article_2423.nxml--Unnamed_0
Genes (19): HPGD FBP2 STATH ACE2 MX1 RNASE1 IL17RB KLF11 DPP10 MMP19 ALDH1L2 ANGPTL4 SCIN LBP UCP2 ISG15 MROH2B SLC17A9 OLR1

Column: 12864_2016_Article_2423.nxml--Gene
Genes (10): MROH2B RASD1 UCP2 CSN2 KLF11 TC2N SREBF1 FASN ACE2 FBP2

Column: 12864_2016_2423_MOESM12_ESM.docx-0-1Genes_in_dataset
Genes (19): PIK3CG SREBF1 TRIB3 STAT5A STAT5B F2RL1 INSIG1 SPTLC3 PIGZ LPIN1 PDK4 FASN ACADVL DBI ACSS1 CNTFR ADORA2B CALB1 SCP2

Column: 12864_2016_2423_MOESM7_ESM.xlsx-SLC_gene_family-Additional_file_7; 12864_2016_2423_MOESM7_ESM.xlsx-Sheet2-Table_S6_Differentially_expressed_genes_in_the_solute_carrier_super_gene_family
Genes (43): SLC16A11 SLC16A1 SLC34A2 SLC33A1 SLC37A1 SLC38A10 SLC39A11 SLC6A4 SLC67A1 SLC22A16 SLC41A1 SLC30A1 SLC35E1 SLC5A5 SLC44A3 SLC46A3 SLC25A17 SLC25A34 SLC39A9 SLC25A28 SLC35D2 SLC39A14 SLC38A7 SLC39A8 SLC39A7 SLC37A3 SLC35C1 SLC39A10 SLC31A2 SLC30A4 SLC30A5 SLC8B1 SLC38A3 SLC2A1 SLC25A20 SLC25A44 SLC45A3 SLC17A9 SLC7A1 SLC7A8 SLC36A1 SLC31A1 SLC25A6

Column: 12864_2016_2423_MOESM7_ESM.xlsx-Sheet3-genes
Genes (5): SLC25A20 SLC39A11 SLC7A1 SLC2A1 SLC17A9
